Gene lists read by software from the paper's tables and supplementary files (Rummagene). Names were converted to human gene symbols, whatever the organism studied; row order is not kept.

Genes (25): AGK, AK1, ALPK3, BLK, CDKL5, CHKA, CKB, DGUOK, HCK, HK3, IPMK, MAP3K2, MAP3K9, MAPK15, MAST2, MINK1, NADK, PFKFB1, PLK1, PNKP, PRKACG, SNRK, STRADA, TNK2, TSSK6
Column: pone.0071015.nxml--Unnamed_0
Caption: esiRNA screen of 778 mammalian kinases. The results of our screen are shown in **Table 1**  Kinases that play a role in Akt activation during Salmonella infectionPRKCNPDXKPRKCDPRKAR1AULK2PRKRDAPK2FASTKADCK4PAK1ULK3MARK3LCKILKPIK3C2ASRCPANK1BLNKSTK11PRKCHCDC2L2AURKCPRKCQMGC8407IKBKEPIP5K1A

Genes (25): AURKC, BLNK, CDK11A, COQ8B, DAPK2, EIF2AK2, FASTK, IKBKE, ILK, LCK, MARK3, PAK1, PANK1, PDXK, PIK3C2A, PIP5K1A, PRKAR1A, PRKCD, PRKCH, PRKCQ, PRKD3, SRC, STK11, ULK2, ULK3
Column: pone.0071015.nxml--Unnamed_3

Paper: PMC3750030
